Paper: PMC12481529
Source: Rummagene, which extracts columns of genes from supplementary tables. Genes are given as human symbols even where the study used another organism, and not in the table's order.

Column: ZJOM_A_2564694_SM5179.docx-1-Gene_name
Genes (65): CEBPA, KMT2B, NFKB2, PSEN1, NUP214, FOXA2, RNF213, ZNF91, RALGDS, PSMD11, CHD7, SPATA6, DOCK4, PLEC, FBXW7, TRIP11, DST, CBFA2T3, KDM6B, DOCK2, HERC1, JAK3, NOTCH2, SOCS1, EML4, EP300, CFH, TICAM1, NOTCH1, NIN, EXT1, BRD4, HRAS, POLK, AHDC1, SETX, SRRM2, PRKAR1A, APC, ATR, NCOA3, KMT2D, SYNE1, RECQL4, MACF1, ELN, BAZ2A, ABCB1, PCM1, SOX9, CASP8, FGFR3, MME, IARS2, MDN1, ERCC2, METAP1, ASPM, KCNJ5, ARID5B, RHOH, CREBBP, CTTN, CDKN2A, TLX3
